Paper: PMC13797950
Gene lists read by software from the paper's tables and supplementary files (Rummagene). Names were converted to human gene symbols, whatever the organism studied; row order is not kept.

Column: pnas.2632384123.sapp.pdf-17-Unnamed_1
Genes (8): DACT1 NUDT11 MRPL54 ZNF665 PLK2 ADGRE2 MSRB3 PPP1R14C

Column: pnas.2632384123.sapp.pdf-18-ZEB2
Genes (18): GZMB IFNG TOP2A EOMES GZMA TNF GZMM GZMK TIGIT CCL5 PDCD1 KLRB1 MKI67 GNLY CST7 LAG3 PRF1 CD244

Column: pnas.2632384123.sd02.xlsx-B-Unnamed_1
Genes (8): IL2 LAMP1 FAS CD4 CD69 CD8A CCR7 CD28

Column: pnas.2632384123.sd03.xlsx-A-List_of_Rhesus_macaque_highly_variable_genes_excluded_from_scRNAseq_analysis
Genes (84): RPL3L RPLP0 RPS26 RPS28 RPL29 RPS11 RPL14 RPL15 RPS2 RPL30 RPS27 RPL7A RPS3 RPL23 RPL4 RPL38 RPL34 RPS4X RPS15 RPL28 RPL22 RPS14 RPS13 RPL7L1 RPS10 RPL9 RPS20 RPL8 RPL12 RPL7 RPS23 RPS12 RPL26L1 RPS29 RPS25 RPL35A RPL10L RPL6 RPS19BP1 RPL27 RPL17 RPS17 RPL35 RPL36 RPS5 RPL22L1 RPL32 RPL23A RPL13 RPL21 RPS4Y1 RPL3 RPS27L RPL5 RPL39 RPL18 RPS4Y2 RPS16 RPS9 RPS8 RPL18A RPL10A RPS18 RPL41 RPS15A RPS27A RPL10 RPL24 RPL13A RPS24 RPLP1 RPL27A RPS21 RPL31 RPL39L RPL19 RPSA RPL37A RPL37 RPS7 RPL26 RPLP2 RPL36AL RPS19

Column: pnas.2632384123.sd03.xlsx-B-Unnamed_1
Genes (50): LTB IFNG ID3 ICOS IFIT1 LAG3 CX3CR1 S1PR1 CD28 OAS1 ISG15 CD38 NKG7 IFIT3 PRDM1 EOMES MCM2 TBX21 PDCD1 CCL5 KLRG1 IL7R MX1 CST7 CCR7 GZMK CDK1 GNLY ZEB2 GZMA TOP2A KLRB1 SELL GZMM TNFRSF4 FGFBP2 TNF PRF1 XCL1 CCNA2 LEF1 BACH2 CD244 IRF4 TCF7 GZMB TIGIT MKI67 KLRD1 IL2RA
